Source: Rummagene, which extracts columns of genes from supplementary tables. Genes are given as human symbols even where the study used another organism, and not in the table's order.

Genes (7): ABCG2 BAX MMP9 TCEAL1 TERT THY1 VEGFA
Column: Table1.docx-0-Gene
Caption: Click here for additional data file

Paper: PMC9847675
